Paper: PMC9531151
Gene lists read by software from the paper's tables and supplementary files (Rummagene). Names were converted to human gene symbols, whatever the organism studied; row order is not kept.

Column: Table4.XLSX-Sheet1-Unnamed_1; Table6.XLSX-Sheet1-Supplementary_Table_6_The_fold_change_and_ROC_analysis_of_gene_biomarkers_in_testing_set; Table3.XLSX-Sheet1-Supplementary_Table_3_The_fold_change_and_ROC_analysis_of_critical_lncRNA_and_mRNAs_in_training_set; Table8.XLSX-Sheet1-Unnamed_1
Caption: Click here for additional data file
Genes (5): KMT2A, EPHA4, KLF12, ETS1, BCL11B
